Paper: PMC8589410
Source: Rummagene, which extracts columns of genes from supplementary tables. Genes are given as human symbols even where the study used another organism, and not in the table's order.

Column: IID3-9-1724.nxml--Symbol
Caption: The schematic flow is shown in Figure 3A. The shotgun proteomics approach identified **2**  The summary of top 25 upregulated differentially expressed proteinsADALIPFGSTO1BPIFB1IGHAHPXLCN11C3GM1553KRT13KRT4IDETGM3IGHG2BSERPING1IGKV14‐111PRB1KLK10CFHFUCA2KLK14FLNALRG1FGGFGA
Genes (20): ADA BPIFB1 C3 CFH FGA FGG FLNA FUCA2 GSTO1 HPX IDE KLK10 KLK14 KRT13 KRT4 LIPF LRG1 PRB1 SERPING1 TGM3
